Source: Rummagene, which extracts columns of genes from supplementary tables. Genes are given as human symbols even where the study used another organism, and not in the table's order.

Genes (14): C12orf57, BBS9, C9, C4A, C5, PLAC8, SUPT20H, TBL1XR1, C3, NUCLEOLIN, C6, C7, POLR3H, C2
Column: mmc5.docx-1-Criteria_1
Caption: Multimedia component 5

Paper: PMC10754890
